Paper: PMC11384443
Gene lists read by software from the paper's tables and supplementary files (Rummagene). Names were converted to human gene symbols, whatever the organism studied; row order is not kept.

Column: tp-13-08-1469.nxml-Table_2-Gene_name_abbreviation
Genes (9): TIMP1, CCN2, NR1H4, GPT, SOX9, MMP7, SPP1, KRT7, ADD3
